Paper: PMC8803595
Source: Rummagene, which extracts columns of genes from supplementary tables. Genes are given as human symbols even where the study used another organism, and not in the table's order.

Column: main.nxml--Gene_symbol
Caption: a mean age of 46 ± 2.3 years. Genotype frequencies were in Hardy-Weinberg equilibrium (**Table 2**)  Genotype distribution, variants features and genotype countsPNPLA3TM6SF2MBOAT7HSD17B13FGF21
Genes (5): HSD17B13 TM6SF2 FGF21 MBOAT7 PNPLA3
